Paper: PMC4369058
Source: Rummagene, which extracts columns of genes from supplementary tables. Genes are given as human symbols even where the study used another organism, and not in the table's order.

Column: 12917_2015_382_MOESM3_ESM.pdf-0-Unnamed_0
Genes (7): PPIA, IL4, H3-3A, IL10, YWHAZ, IL12B, GAPDH
